Paper: PMC12713100
Source: Rummagene, which extracts columns of genes from supplementary tables. Genes are given as human symbols even where the study used another organism, and not in the table's order.

Column: ADVS-12-e07882-s002.xlsx-Supplementary_Table8_coloc_sum-Unnamed_8
Genes (201): EXOSC5 DXO TAP2 MRPL54 LIMCH1 MAFG RAB2A TMEM134 NAP1L4 RASSF2 SLC27A1 BMP6 TBCB SH3PXD2A CCDC85B DDAH2 ENDOV FGD2 ITPR3 EHMT2 MED13 RNH1 NELFE GRK5 RNF39 ITSN2 P3H3 UBN2 ATF7 PGPEP1 PALM PEX11G FAM162A GAPDH C10orf143 CNPY2 EID2 ZNF322 PSMB9 CALHM2 ZNF436 MLN TBC1D22B NFIX RNF126 GSTZ1 FERMT1 ATP1B1 PTGDR2 ABCD4 COPB1 GSTO2 SHANK2 CUTA EZH1 CAPNS1 VWA8 NEU1 BATF2 SSRP1 TRAPPC12 PARP11 CCND2 ZFPL1 NUDT3 VPS52 NFKBIL1 BICRAL CRACR2A LRPAP1 ARMH1 PSORS1C2 TTC28 GRK2 RBM47 BAG6 DDX39B GUCD1 TRIM26 DEAF1 ARPC5 FAM78A DUSP16 GPANK1 PRRC2A MS4A12 HMGCL PITPNM1 ADAMTS13 GPSM3 UIMC1 RTN4RL2 SLC67A1 LMAN2 GLO1 MUS81 PEX6 SIPA1 DPP9 INTS2 ARL10 SLC39A9 ZBTB12 DUSP8 PC SLC35B3 LPCAT3 PTDSS2 PRRT1B PSMB8 MLF2 MTMR3 STYK1 TTC38 SKIC2 KDM2A PCNX3 ATG16L2 C11orf68 CTSW RIC8A SFXN1 ASRGL1 MMP11 SSR1 PRDX3 CCHCR1 ZC3HAV1 DYRK4 GNL1 SHQ1 C6orf136 RIOK1 LRP5 CYB561A3 ANKRD40CL ZFAND5 LRFN4 MDC1 SLC39A7 WDR35 ROM1 AGER PARP12 SNX14 APMAP HFE CALML4 EFR3B HNRNPUL1 SAPCD1 PIP5K1C CERS4 THEMIS2 NDUFB2 COX8A ATN1 TIMM10 TRMT44 PPT2 SLC46A1 GBA1 FAIM2 COQ10B TRIM15 CACFD1 LY6G5C CHAF1A FADS1 SFTA2 ZNF410 INPPL1 PCBP2 PTGR2 SSH3 SMIM29 SURF1 CPSF7 BRIP1 EIF1AD DDX41 LSP1 H1-3 OSBP ZSCAN23 SNRNP48 SLK FSTL3 DDB1 FLII NKX6-3 TNNI2 ATP2C2 TMX4 PPP1R14B TRMT112 TTC16 C6orf89 CLSTN3 HNRNPUL2 EFEMP2
